Gene lists read by software from the paper's tables and supplementary files (Rummagene). Names were converted to human gene symbols, whatever the organism studied; row order is not kept.

Genes (6): CDK2, IGF1R, KEAP1, HCK, PIM1, GSK3B
Column: 41598_2022_Article_5335.nxml--Algorithm

Genes (828): RPL10, NR2E3, EFNA1, AIRE, AURKB, MAST2, DYNLL2, KCNK9, KPNA2, IFNL3, PLRG1, EPHA5, DYRK1B, BRCA2, PPM1D, BMP4, PRKCZ, NUP98, EIF2B4, RBL2, MST1, CDC42, NUMB, STK4, THBS2, ID1, SHH, PRKD1, GPER1, ELAVL1, TLK1, PIK3AP1, TIE1, CSNK2A2, FZD10, ENSA, XRCC6, HMGB1, GNAT2, PTPN12, CDKN1A, IL10RB, IFNB1, PRKCI, CSNK1E, RPS3, TP63, HNRNPA1, FER, PSENEN, YES1, MAPK10, IL15, RPS19, MLN, IL23A, MAPKAPK2, NTS, NMBR, NPHS1, AGTR1, SOX3, JAZF1, TUBA1B, TNFRSF1B, CDC7, NRG2, CHUK, ADCY1, NACA, KLF16, RPA2, RIPK2, VIPR1, CSNK1A1, GDF11, XBP1, ITGAV, AKT3, TRIM33, DHH, NXF1, DLC1, H1-5, NUDC, TNFRSF25, HSPA2, VCP, JAK1, F2RL3, TNIP2, TJP2, AKT1, MCM6, GNAI3, DIABLO, LGR5, RIN1, RANGAP1, PSMA5, HOOK3, C1D, TOPBP1, EFNA2, HDAC3, EIF2AK2, CX3CL1, TRIM21, NRTN, TSC1, MAP4K3, TNFSF13B, EREG, FASLG, EIF2S2, FNTA, NTRK1, TAOK3, WNT5A, PAK3, BRD4, UGT2B7, GRK2, HOXD9, FGF4, YY1, PHLPP2, PRKAA2, NONO, GNAI1, RXFP1, ARRB2, ERBB3, FBXO4, UBE3A, PPP4C, IL15RA, GBF1, FGF2, SS18L1, RABGEF1, RBL1, FOXH1, FYN, PRKD2, NUMA1, SORL1, RPL11, CRKL, DNM1L, PAX1, PTPRB, ARPP19, SIK1, TNFRSF14, RAG2, CILK1, PAK4, HSPG2, NRP2, PRSS21, PAPOLA, TIAM1, TP53, PROS1, USP28, CHN2, PHB2, INCENP, PTGES3, NEK1, SMARCE1, NTSR1, CCL25, PDK2, GPC4, PML, DUSP26, TNFSF4, SF1, PTP4A2, RPS6KB1, BIRC2, ANAPC2, CCL1, ARHGEF2, COL1A1, CDK6, PIM1, MKNK2, RASGEF1B, RAD9A, FGFR2, IL26, FNTB, CENPK, PLK3, CDK5, AXL, MAP9, ROR1, SEMA3C, FZD7, DVL1, GRK4, FBXO31, RLN2, EIF3I, VRK1, REST, LTK, PKD2, EIF2B5, PRKDC, MZF1, GMPS, CAMK1, TNIK, WNT7A, TRPV6, CASP3, KEAP1, PSTPIP1, HLA-G, SRC, TAOK1, NTRK3, STK17A, GAS6, CDK8, GNAT1, TNKS, PLK1, BUB1B, PIK3C3, DVL3, CAMK2A, PPP2R2A, STK11, PDPK1, TUBB3, IHH, TRADD, FANCM, SFN, MDC1, FOXA1, CCNE1, TICAM1, SGK1, CLTC, ARFIP1, ERBB4, AURKA, MAP2K1, LPAR2, KIT, BIRC3, ARHGEF7, EPHA6, FOXO3, VEGFD, ARRB1, XAF1, CEBPE, HCFC1, EPHB2, CDK1, MC4R, ATG16L1, MARK2, MAPK8, NFIX, MAP3K5, RPS6KA1, BCL2, RAPGEF5, ATXN2L, TRAF2, SLC12A2, DNAJC3, SEMA3A, CIITA, THBS1, RCHY1, PTCH2, PTPRF, CBLB, PAK1, KAT2B, EDNRA, PPP4R3A, DUSP7, AAK1, CLK1, HIRA, ERF, ADCYAP1R1, LEP, STK24, PPP3CC, TTF2, WNT1, NDRG1, EFNA4, SCAND1, NCBP1, CTBP1, UBE2I, PALB2, DLK1, BDNF, PABPC1, MCM3, PCYT1A, RAD17, LIPH, KAT6A, ROCK2, NR1H4, AVP, PRMT1, HRAS, PRDM16, PPP2R2D, EWSR1, MELK, PTPN2, SPTLC1, F2R, MYOG, MMP9, SOX6, PPP5C, ADCYAP1, POFUT1, THPO, MAPK11, SMARCC1, FRS2, FANCG, PPP6C, HNRNPU, PBK, NTF4, ANP32B, SUPT5H, IRF4, NMUR2, CTNNB1, TFAP2A, AVPR2, IGF1R, ROCK1, CX3CR1, PTPRJ, PPP2CA, HNRNPL, RELN, MYOM2, MTCP1, LILRB1, TCEA1, USP7, CDKN2C, GSK3B, SIX6, IFNL1, EIF2AK3, FBLN5, BANF1, VIP, ACVR2A, CXCL12, RAP1A, CARD9, EEF2K, MTOR, RNF111, TESK2, DUSP16, TNFRSF1A, KIF22, TRAF1, MAP2K2, TPR, DLK2, XPO1, WIF1, NR2F6, LEPR, CCND1, RHOB, STK3, MAPK8IP3, SOS1, LASP1, TNKS2, PSMA7, THRAP3, HOXB8, USF1, WNT3A, FGFR1, TCL1B, PPM1A, CXCL1, PTPN6, CDC5L, LPAR1, XRCC5, NPPA, MLNR, LRIG1, KIF3A, TTK, RAD50, PRKAG1, GABPB1, HGF, CDC25A, RAD52, ARAF, MLF1, IFNAR2, GRN, HAND2, ERC1, MIB2, IGF1, CFTR, AKT2, EGF, APOBEC3G, MAP3K14, FGA, FZD8, CAMK2B, BCL2L1, IL3RA, SERPINC1, TLR4, S1PR2, DYNLRB1, XPC, UCHL5, KNL1, PTTG1, VDAC1, ETV5, NRG1, KAT2A, IFNL2, LCK, FRAT2, EGFR, MET, MAPK8IP1, LPAR3, SNX9, KRAS, STMN1, OXSR1, MN1, RAN, CCR4, MAPK13, BDKRB2, LDB1, EDN1, CAMK4, ADAM17, FZD1, CEP55, BUB1, EIF2B3, WNT7B, CDK11B, PPP2CB, PHOX2A, IL3, TGIF1, VEGFC, IL10, NPM1, STMN2, TUBD1, NFIC, GOPC, RET, HCK, RABEP1, PPP2R1A, SRSF7, BTC, KPNA3, SIRT2, PRKCA, TNFRSF10D, CAPN2, RHEB, FST, KLF5, NTF3, PI4K2A, NTRK2, PTPRZ1, FOSL1, GRPR, TUBB, DMPK, HOXD10, MAP3K8, KPNB1, ATXN10, XIAP, FLT4, GRB10, WNT9A, MAP2K6, RFX1, EPRS1, DAXX, ETS2, TGFB1, CDC14B, S1PR3, ITGB6, RAB5A, CDK20, SPP1, APLP2, RPS6KA3, BAP1, RPL5, FGFR4, ABL1, PFKFB2, HRK, GRB2, FKBP1A, GNG12, NRP1, TGFBR2, HNRNPK, ADIPOQ, ERCC6L, BRAF, EFNA3, TPH2, EEF2, AMHR2, CSNK2A1, PRKCG, ITSN1, LRRK2, MAP3K1, ECT2, CDKN2A, FIP1L1, ANGPT1, CDK2, FKBP8, FLT3, UBA1, GNAS, JUND, PKN1, DDB2, MYBL2, RYK, STX1A, PIAS1, VLDLR, CDK7, ADD1, PRKACA, CEACAM1, MUTYH, LIG1, STARD10, CDK9, TUBA1C, KPNA6, SMC3, ACVR1, NPFF, TRIM24, YBX1, NOG, TNK2, ABI1, MIB1, KSR1, MEIS1, HOXD12, PICALM, RSPO2, EYA1, KHSRP, TGFBR1, APOE, FOXC1, PKNOX1, MAPK1, TFPI, TTL, DSTN, SLC6A4, MYH9, DAPK1, CAMK2D, VAV1, NPFFR1, IKBKB, CIC, PCSK7, NFX1, BLVRA, RPLP2, SEMA3F, CNBP, MPL, SMG1, TNFSF13, OPTN, TXK, PPP1CA, CDKL5, EIF3F, EP300, INVS, ITCH, DLG4, CCR8, EPHA3, ITGB4, FGF6, HOXD13, MARK1, ITGA2, FGFR3, MAPK14, BCR, GDNF, ILK, EIF2B2, CUX1, MAP3K7, RRAS, HOXA9, TNFSF14, APBB1, PTPN9, MAPK3, CDC14A, RXRG, PSMA6, RARA, CDKN2D, MTMR3, SNW1, SKP1, TNFRSF21, TRPM7, TNFRSF6B, MAST3, SMAD6, WDR83, GRK3, CDK11A, PDK4, ATR, CDK12, HSPA9, MMP2, PRKG1, NR1D1, FBXW11, APPL1, USP24, WNT11, DLG1, FLT3LG, NMS, GRK5, MSH2, MAX, DDR1, AP2M1, NFIB, EFNB1, DNM2, PTPN7, BRSK2, EFNB3, CHEK1, KARS1, RAF1, PARN, IFNW1, MAPKAPK5, DBF4, KLRC1, ERBB2, WWOX, STAT2, GRP, HOXD11, LTBP1, SF3B1, RAD1, KITLG, MST1R, DDB1, RASGEF1C, RAC1, PRKAA1, PELP1, GNAO1, BTK, HSP90AA1, ROBO1, TLE5, IL2RB, AGRP, NUP214, SIM2, MSR1, CCL2, PRKCD, DUSP4, ASH2L, RCOR1, CAMK2G, UBR5, CAD, FGF1, CORO1C, MTMR4, PTN, RIPK3, PRPF3, LYN, JAK2, GLI3, PTPN1, AIMP1, IFNA13, MAML1, CDK4, COL2A1, SMARCA4, ERRFI1, ALK, JAG2, POLR2A, PIP4K2A, HIF1AN, PBX3, NMB, STK10, KTN1, RSPO3, GABPB2, MAP3K2, EPHB4, COPS3, SET, SSH1, RPS6KA4, DAPK3, TNFRSF13B, NCOR2, INSR, TLN1, ATG7, NKD1, MSC, SMARCA2, DNAJB1, VRK2, MTCH2, TLE1, PTK6, DDX3X, PRKCB, TCL1A, CDC23, PKMYT1, GSK3A, CAPZA1, GZMA, HIPK2, IL22, PIK3CG, SYK, NPR1, STXBP2, FRAT1, GFRA2, NME1, FN1, IRAK4, SMO, EFNA5, NGF, GCGR, MNX1, CARM1, PRKCE, BNIP3, NUDT3, PTGER3, DDR2, ADIPOR1, BIK, SMURF2, GNAI2, RPL13A, PIAS4, BMP7, SRSF3, SOS2, TBK1, SPIB, HNRNPC, PTPN22
Column: 41598_2022_5335_MOESM4_ESM.xlsx-With_Preferred-Input_Node
Caption: runs of the algorithms for each of the biological networks. We used the DrugBank database**3**  Supplementary Table 3

Genes (878): HAND2, NRP2, CTDSP1, SERPINC1, FOXH1, SEMA3A, CEACAM1, CLK1, NRTN, SOX6, NR1H4, FLI1, MAPK14, WNT7B, MAP4K3, ERBB2, KSR1, MAPK8IP3, DHH, PRDM16, PTPN1, S1PR2, PRKD2, EGFR, TGFB1, ADIPOR1, FGFR1, VLDLR, CDK11B, HOXB8, UBE3A, NUP98, NFIX, CIITA, CCL2, NPR1, FER, GRP, PAK4, VAV2, WNT1, KPNB1, ELAVL1, MARK1, GBF1, THEM4, ETS2, ERF, BUB1, ATM, BRSK2, YBX1, HOOK3, CDC42, SLC6A4, CDK12, HCK, LIG1, APOBEC3G, RAD1, AAK1, MCM6, CAMK2A, FLT4, PRKCI, SMAD7, CXCL1, FGFR4, MAP2K6, SRSF3, GFRA2, MDC1, VRK2, EGF, PKN1, IKBKB, EFNB1, PABPC1, DAPK1, BTK, DMPK, PIAS4, KEAP1, ARRB1, AGRP, GRK2, NMB, PIM1, NR2E3, DLC1, PPP3CC, HNRNPA1, TFPI, CDK9, PDK4, CDC23, VIP, DBF4, MTOR, RBL2, PTGES3, CDC5L, TNFSF4, PRKACA, BDKRB2, TRAF2, VIPR1, MYOG, FOXC1, SFN, TBK1, TJP2, ITGB6, NOG, SNX9, ERCC6L, PLK1, GRPR, MIB1, PPM1D, GRK3, CDK2, ARHGEF2, SOS2, TPH2, MED1, DIABLO, GNAO1, IL22, PTTG1, HDAC3, LDB1, SMG1, PPP6C, DNM2, PHLPP2, AQP9, FBXW11, PRSS21, PHB2, CHN2, LPAR2, PTPRF, TNFRSF6B, RYK, ESPL1, IL15RA, SIM2, GNAT1, WNT11, LTK, HIF1AN, SSH1, TIE1, IGF1, PPP1CA, WNT3A, THBS2, CCL1, ADCYAP1, NUMB, ADAM17, DYRK2, DSTN, DLK2, ATG7, RBL1, PROS1, TLK1, RPS19, KPNA3, BIRC2, STK17A, AKT2, TRAF1, HIPK2, TRPM7, CRIPTO, CSNK1E, PIAS1, NR2F6, EPHA6, MCM3, STARD10, DDB2, NUDT3, TGIF1, FOXA1, XPC, UBE2A, PIK3CA, DNM1L, TNFRSF1B, IFNL1, UBR5, EIF2AK2, CDK6, BAP1, SH2B2, KPNA2, RAD9A, NPPA, ITGB4, SNW1, BUB1B, HCFC1, ALK, CEBPE, YY1, PPP2CA, PLCG2, XBP1, TAB2, PTPRJ, IRAK4, S1PR3, MTMR4, NXF1, CDK20, EPHB4, PRKG1, UBA1, EWSR1, TP63, BRCA2, DUSP26, MAML1, SMURF2, MAP3K5, GRK4, PAK1, RRAS, HOXD10, PTPN9, CDK1, CAMK1, ASH2L, PSMA7, CILK1, NACA, GNG12, RANGAP1, FBXO4, LRIG1, CDK4, DAPK3, HOXD12, IRF4, CAMK2G, MTCP1, PRKCD, PSTPIP1, FGF2, CDKN2A, TGFBR1, C1D, HDAC5, USP28, STK11, EPHA3, AVP, FNTA, FN1, MET, BTC, KRAS, AURKA, ABL1, MAPK9, NEK1, KIF22, TNFRSF10D, CX3CL1, HOXD9, CSNK1A1, GCGR, PPM1A, RPS6, PTN, RIPK3, WIF1, EP300, ID1, NR1D1, CHEK1, PRKDC, FES, NUP214, RPLP2, POLR2A, PKNOX1, HNRNPL, SEMA3C, PRKD1, RPS6KA1, KLRC1, GOPC, FZD1, LASP1, CDC7, CDK7, KNL1, TTL, SORL1, IL2, TUBA1C, CHUK, NMS, LTBP1, RHOB, FOSL1, TNKS, TNFRSF1A, CTDNEP1, FGA, EEF2K, GABPB1, WNK1, CDC14B, TP53, CCR8, FGF1, HOXA9, MAP3K7, LILRB1, GZMA, XRCC5, APOE, SH3RF1, MCM4, FOS, EFNA3, SRSF7, FBXO31, NPM1, STAT4, LPAR3, CSNK2A1, GRB10, MST1, NFX1, RPL10, RIN1, IL23A, IL3RA, JUND, EPS15, PIK3C2A, SMARCC1, AXL, SUPT5H, DYNLL2, PICALM, IL21R, ROCK1, TCL1B, USP24, STXBP2, EFNA4, BANF1, RAD52, PLRG1, NPHS1, ISCU, PHLPP1, ROR1, CAMK2B, PPP1CB, PDK2, TPR, EFNB3, ARAF, KARS1, FIP1L1, CXCL12, GPER1, FRAT2, KIF3A, DNAJC3, JAG2, DLG1, XAF1, PBX3, EIF2B4, PRPF3, TLE1, NTSR1, EIF2AK4, IFNA13, SGK1, BCR, HSPG2, CARD9, IL1R1, TSC1, RAN, ARRB2, TCL1A, COPS3, MUTYH, CDC14A, MFF, DDR2, ATR, IGF1R, HRAS, FANCG, CDKN1A, TNFSF13B, RAP1A, ACVR1, HNF1A, HNRNPM, HRK, JAK1, SMO, EIF2B2, PEBP1, DDX3X, MYOM2, PTEN, BNIP3, TNFRSF10B, FGF4, MSR1, ANGPT1, COL1A1, IL15, GSK3B, RASGEF1C, TRIM24, SET, CAPN2, SHH, PPP2R1A, RLN2, HSP90AA1, NUDC, RCOR1, SIRT7, NTRK2, CDKL5, AIMP1, LGR5, DDB1, BCL2, HOXD13, TRIM21, BRD4, PRKCB, CBL, ATXN2L, IL10, RPL11, VCP, ROBO1, STK10, TUBB3, DVL1, RPS6KB1, IL3, PIK3AP1, NR0B2, TGFBR2, MST1R, DYRK1A, ADCYAP1R1, MC4R, AIRE, MELK, MIB2, GRK5, NTS, NOS1, EDN1, LEPR, FLT3, TRIM33, GMPS, TNFSF14, IL2RB, STX1A, TLN1, FANCM, CAPZA1, PKD2, GDNF, SMARCA2, DYRK1B, SCAND1, PCYT1A, HRH1, SMAD6, MAP3K14, TOPBP1, REST, SPTLC1, TTK, RIPK2, PI4K2A, MN1, DAXX, ADCY1, PPP2R2D, TNFRSF25, FASLG, BIRC3, CDC73, TUBB, MAX, RSPO3, IRS4, THRAP3, DNAJB1, EFNA2, AXIN1, IRAK1, HBEGF, RPA2, DDR1, GRB7, RPL5, ITSN1, PAX1, TNFRSF14, WNT5A, DUSP1, CLTC, XRCC6, PPP5C, TUBD1, NTRK1, LYN, CDKN2D, TNFRSF21, USF1, NRG1, ERBB4, EIF2S2, FKBP8, COL2A1, TUBA1B, BRAF, PTPRC, RXRG, PRMT1, CASP8AP2, RAC1, CD19, SMARCA4, PAPOLA, FBXO5, JAZF1, APLP2, MAP2K1, SEMA3F, IFNL3, SPP1, SIX6, CCL25, PSMA6, GNAI1, RET, PTPN22, EIF2A, NPFFR1, POU5F1, NMBR, PRKCZ, TXK, RCHY1, CBLB, EYA1, KAT2A, FST, PPP2CB, PTCH2, SOS1, SPRY2, POFUT1, MAPKAPK5, RASGEF1B, WNT7A, RABGEF1, NCBP1, NUMA1, RND1, LEP, RHEB, HMGB1, CDKN2C, IL26, CDK5, TESK2, UGT2B7, MLF1, MAPK1, PRKAA1, MARK2, RPL13A, DLX5, TLX1, CEP55, IHH, CFTR, EPHA5, PTPN12, NDRG1, PIK3C3, PRKAA2, MAP9, RPTOR, EEF2, AMHR2, MAPK13, NGF, ENSA, TAOK1, SPIB, TFAP2A, PFKFB2, RARA, AXIN2, STMN2, SAV1, PARN, LCK, NFIB, RAD50, FZD10, MAST3, FYN, CAD, MTMR3, NPFF, FGF6, FZD8, MAPK8, LPAR1, NBN, ERC1, NMUR2, KHSRP, PDPK1, ETV5, OPTN, TRPV6, KITLG, CUX1, HSPA2, MAPK10, MYH9, MED12, ADIPOQ, CRKL, BIK, CNBP, GAS6, PRKCG, MYD88, INVS, RAB5A, GRN, CAMK2D, EIF2B5, VDAC1, EPHB2, KAT2B, TOP1, XPO1, NFIC, RAD17, GLI3, WNT9A, VAV1, UBE2I, DUSP4, TFAP4, PTGER3, WWP1, VRK1, FLT3LG, DLK1, CORO1C, NCOR2, RSPO2, ADD1, STK24, PIP4K2A, TLE5, TNIP2, HSPA9, FGF5, IL10RB, IRF9, AKT1, CDK11A, MAST2, XIAP, MYBL2, VEGFD, HLA-G, ACVR2A, PKN2, AVPR2, YES1, MKNK2, DUSP16, THPO, SOX3, ANAPC2, MNX1, MPL, BDNF, KLF5, KTN1, PRKAG1, FGFR3, PSENEN, CCND1, INCENP, EIF3I, THBS1, ECT2, CDK8, RAF1, WWOX, RABEP1, ANP32B, AGTR1, CDKN2AIP, NONO, MEIS1, SYK, JAK2, ATG16L1, TRADD, BCL3, RPS6KA3, EDNRA, F2R, STK3, KAT6A, NME1, HDAC1, ROCK2, AKT3, CENPK, GNAS, SMARCE1, HIRA, MASTL, CAMKK1, HGF, CTNND1, IFNL2, TCEA1, PELP1, RNF11, MSH2, PLK3, KPNA6, TNK2, IFNAR2, SLC12A2, ILK, MSC, TIRAP, ITGAV, TIAM1, RAG2, INS, FOXO3, EIF2AK3, STMN1, ITCH, HNRNPU, CASP3, ARPP19, PTPRZ1, KCNK9, SIRT2, RAC2, VEGFC, TNFRSF13B, CX3CR1, OXSR1, GDF11, MTSS1, APBB1, PSMA5, GNAI2, DYNLRB1, TNFSF13, RPS6KA4, GRB2, SMC3, CCR4, TTF2, HNRNPK, BLVRA, GABPB2, MMP9, AURKB, SS18L1, ITGA2, MAPK8IP1, RELN, STK4, TLR4, PPP4C, PPP4R3A, RXFP1, EFNA1, CSK, FNTB, EPRS1, PHOX2A, MLN, WDR83, PALB2, SF1, TAOK3, NTF3, CAMK4, PIK3CG, MAPKAPK2, DUSP7, AP2M1, PPP2R2A, GNAI3, TNKS2, GPC4, RNF20, MED28, EFNA5, ATXN10, FZD7, PIK3R3, EIF2B3, MZF1, ARFIP1, KLF16, CASP8, HNRNPC, PTPRB, SF3B1, MAPK3, TNIK, FRAT1, EREG, MLNR, HOXD11, PTK6, RNF111, PRKCA, PTPN2, CLSPN, BMP7, NTRK3, SETBP1, BMPR1A, CARM1, LIPH, INSR, PRKCE, PBK, SKP1, NTF4, NRP1, FBLN5, DCLRE1C, SRC, RASGEF1A, PTPN7, RPS3, H1-5, DLG4
Column: 41598_2022_5335_MOESM4_ESM.xlsx-Subsampled-Unnamed_1
Caption: runs of the algorithms for each of the biological networks. We used the DrugBank database**3**  Supplementary Table 3

Genes (1410): MAX, XPO1, LTK, PIK3C2B, WWP1, NACA, MARK3, ATRIP, DPYSL2, PPP1CC, FGR, STK11, PBX1, CD34, TCF3, KAT6A, CD28, FGF18, NLK, CUL1, CDC42, HNF1A, SMURF1, PTPA, MOB1B, MXD4, IRF5, SH2B1, NR1D1, PAX3, SP1, GAB1, USP9X, MARK1, RNF11, IL6ST, BMPR2, CSNK1D, H2AC17, ARRB1, INCENP, RAD17, PGM1, AVPR2, HNRNPA1, MCM4, ARHGAP32, STAT1, USP28, KIF11, POU5F1, SKP2, COL1A1, CCND1, TOP2A, DYRK1A, ITGB4, DOK1, AGAP2, SRSF2, PIAS1, RHOB, SIX6, OPTN, BID, IDH2, RNF111, CSNK2A1, PGAM1, CROCC, KMT2D, YWHAB, PINX1, GATA2, BMPR1A, EDA, MYL9, PROS1, NUAK2, AVP, PSEN1, OSM, WDR83, PARD3, HSPA2, PTCRA, RASSF1, SRF, PSMA6, USP6, PPM1B, SMARCE1, CYLD, CREB1, NUAK1, ISCU, EP300, RUNX2, JDP2, CDK5, RAG1, ESCO1, CBX1, SMC1A, NXF1, RPL13A, NTRK1, DNM2, SIRT7, EPHA5, SMAD1, SKP1, SYK, EIF2B3, JUN, ATM, CLIP1, HSPB1, CUL3, EGF, TSC1, PRL, KIF2C, ANXA1, GNG12, ACIN1, IRF3, PTPRJ, STARD10, SHPRH, KMT2A, GH1, DFFB, GDF11, AXIN1, CFL2, CASP6, RPTOR, NUP50, GSTP1, INS, ERF, PI4K2A, TRPM7, PAK1, AMBRA1, DUSP26, ERCC6L, DCTN1, DAPK3, MAP2K6, CDKN2B, STAM, RPS6, PTK2, PFKFB3, ESR2, SIK3, STAT6, PTCH2, GAB2, FOXG1, TRAF6, PSMA5, PLCG2, PIK3R2, SRC, XRCC1, MAP3K7, APLP2, PDPK1, NR0B2, PIM1, PTPRD, FOXH1, BMAL1, PLEC, PTH1R, DPP4, RND1, RIPK1, HDAC5, ROCK1, IFNAR2, CALM3, PRKAA2, STAT2, FGFR1, SERPINC1, NPR1, ANGPT4, KPNA2, GPHN, PMCH, CDKN2AIP, HOXD11, NOG, PTPN1, AKT3, NFATC4, TNKS2, SAV1, MYC, SNX9, PDCD4, OSBP, CARD11, PAPOLA, PELP1, CLK2, TK1, AXL, MEF2A, MCM6, CD5, DDIT3, IFNB1, BCL2L1, CDC25B, ATXN7, PRP4K, PPP2CA, RHOA, PIK3R1, ELK1, CASP9, FNTB, APC, MSR1, IRAK1, NUDT3, FZD7, ZNF622, STIM1, PI4KB, RAP1GDS1, FLI1, MYO1C, CDK11A, DTX4, HGS, PCNT, OXSR1, STUB1, NFIB, REL, PRKCQ, WWTR1, FGF1, GPC3, EFNA2, SQSTM1, XBP1, MAFB, PPP5C, KIT, EFNA1, TAF1, SH2B2, CDK4, MYD88, HSPA9, FKBP8, IHH, ALYREF, ABRAXAS1, RPS6KB1, NUSAP1, EDA2R, HIPK2, NME1, BFAR, CDC27, CTBP1, FOXO4, CASP3, PRKCA, PRKACG, CAMK2B, SGO1, RARA, PTHLH, WSB1, RAD1, SLIT1, KIF22, NRG1, DOCK7, MAPK12, MLF1, IKBKG, EIF3I, TSC2, PRKCZ, CIITA, ANAPC1, MAPK13, MSH6, STAT3, CDC25A, NCK2, PDHA1, PTPRH, FBXO5, COIL, NDC80, JAK2, MAPRE3, PIK3CG, CEBPB, SLC12A2, NOTCH4, XPA, SDC4, DHH, ATF4, ANGPT2, UVRAG, TLK1, DOK4, BCL2L2, BCL10, LBR, PER1, FBXO32, SYN3, FLT3LG, HDAC7, RBPJ, CAMK2G, HMGA2, MAPK6, MAP3K1, USP16, LAMA2, PPARG, FLT1, NUMA1, HOXC6, RANBP3, CD47, MXD3, VAV2, ARHGEF1, NCOR1, RXRA, TFAP4, TESK1, MSH2, FAS, ROBO1, DDX3X, PDGFRA, TGFA, GPER1, RGS16, MCM7, SLX4, MCHR2, AURKB, HSP90AA1, FGF3, CSF1, UBA1, TTK, CPAP, DDR1, INPP5D, THEM4, PPP3CA, MARCKS, MAPK8, DCLRE1C, EZR, NPAT, SHC2, FYN, MTMR4, MED28, SHC3, GHR, RHEB, ANGPTL1, PCNA, PRPF3, FZD4, GPX1, NEK6, KMT5A, TNK2, NPM1, CDX2, KLF5, BRCA2, ZFP36L1, CSF1R, CHMP4C, CENPU, ZEB2, PELI3, IL21R, MAPK8IP1, PLAU, FOXO1, HDAC4, PSMA7, MRE11, GRB7, BRD4, KISS1R, CDK3, GNAI1, FBXW7, MAP2K3, KEAP1, ZNF148, KAT6B, ARHGEF12, AMPH, STIL, MED12, CDO1, DOK6, LRIG1, NFKB2, ANKRD2, SH2B3, AP1M1, SEC16B, RPS6KA3, CTF1, PIK3C3, MAPK1, SHH, MYH9, ACVRL1, CASP8, NEK9, ERCC2, RPL5, TRADD, KISS1, GTSE1, EPGN, HDAC2, SIRT1, WNT11, TAOK2, ARRB2, PKIA, MAP2K2, BCL2L11, AMER1, BANF1, PLK3, PITPNM1, E2F1, MSX2, EXO1, LYN, EIF3F, TOP1, TP53, EGFR, LGALS3, KIF7, EFNA5, RAN, GNAS, PTPN14, IL2RG, PRKD2, TAOK1, MAF1, IRF1, ILK, IRF8, EDAR, IGF1R, UBE2A, BCL2L12, TOPBP1, GDF6, PKMYT1, CD55, SFN, CRTC2, DYRK1B, MTSS1, TP53BP2, PCM1, SMARCD3, FBXO11, ADAM15, HNRNPC, MAST3, ETV5, BTC, PHLPP1, RAD9A, SDHAF2, AAK1, CDC16, NBN, TNIK, FANCA, MYBL2, FBXW11, EZH2, CSNK1E, NR4A1, PRKCI, SNIP1, NUDC, SRPK1, LIMK1, PIAS3, TNS3, NRG3, TGFB1, CYCS, PPM1A, TUBA1C, SKI, ABL1, MAP3K12, NKD1, LAMTOR3, CCL25, KPNB1, MDM4, DUSP7, TRAF2, LDLR, NTN4, CXCL12, ECT2, RNF20, DCX, ARAF, RCHY1, PTCH1, FANCM, BAP1, PLK1, MYOD1, NCOR2, ZAP70, AREG, LIG1, GRK5, TYK2, BRSK2, PRKD1, TDP1, UPF1, WNT7A, BUB1B, GPC1, BAIAP2, GNAQ, TRIOBP, LRRK2, PTP4A2, SP7, RRN3, HSF2, PPARGC1A, ATG13, GATA1, TP73, MAP3K5, CEBPA, PIK3CD, PKM, ULK2, PIK3AP1, SNCA, ASH2L, LDHA, PLCG1, NRG2, RB1, USP7, CD19, STK39, NR2F2, ID3, VIM, FANCG, CASP8AP2, AR, BIRC6, ZFYVE9, FGF10, KAT7, XPC, RORA, NR3C1, DNMT1, NR2E3, MAP4K1, CD247, EPHA1, ENOX2, SMAD6, PA2G4, SIAH1, LMNA, TLE2, MGA, PTK2B, CDC7, RAF1, RPS6KB2, LAT, H4C16, PELI2, PAK4, CFL1, PGR, EPHA7, PIAS4, POPDC1, MAFA, AKT2, MMP2, ILF3, NEK1, STK3, PPM1D, PPP2R5C, FAF1, NEK11, CDK7, GPI, TOPORS, ACKR3, ITK, RIN1, CRX, CHEK1, CILK1, ERRFI1, VAV1, PTPN2, PKN2, KAT5, F2, FGF6, PNKP, VAMP3, BRSK1, MAML1, ARHGEF2, DIABLO, BRCC3, BRCA1, SIRT2, MYL6B, CDK9, TNIP2, PIKFYVE, CDKN2A, PDGFB, ACTN1, EPHA8, TTL, ITGA7, JAK1, FOXP3, TESK2, EGLN2, MNX1, C1D, FGF2, MAST2, ATF2, RACGAP1, IRAK4, CEP43, TIE1, SF3B1, PTPRC, PRLR, MXI1, CDKN1C, ACACA, LIMK2, NCF1, BMP10, DTX1, TP53BP1, PHB2, MST1, ZYX, PAK6, GFRA1, PELI1, TLE1, NUP214, ESR1, SGK1, MDFI, NFE2L2, ADAM17, RAG2, BECN1, ERCC4, MAF, CDC23, DDR2, MOB1A, EIF2B1, TERT, INSR, FZD8, TRIM24, MARK2, H1-5, BAX, CDC5L, PRKCB, FOXO3, PTTG1, RIPK2, JAK3, NRAS, FANCE, KARS1, CD44, PLRG1, RRAGD, ROR2, GADD45A, FIP1L1, EEF2K, PPP1R14A, ZC3HC1, RPS6KA1, PIK3C2A, RRM2B, UBE2R2, PIP5K1A, IGF2, TEK, SMAD4, ATXN10, DLG1, SPAG5, NR5A1, PML, TGIF1, SGK2, NEK2, GNA11, PTEN, MAST1, LINGO1, DIAPH2, SIK1, ESPL1, RASGRF1, IRS2, CSRP3, FADD, KAT2A, ID2, POU2F1, CD27, PTPN13, PDGFRB, MBD3, EIF2B5, NEDD4L, CHUK, MCHR1, SREBF1, HES1, HNRNPK, CCNA2, GNB1, PKN1, GLI2, PPM1L, GRB2, ARHGEF25, DPYSL3, POU4F2, TFCP2, PTPRZ1, RELA, ITGB3BP, CDK11B, PEA15, BTK, PARP1, CCR9, POLH, CCL1, NSUN2, CETN1, CAMK2D, TTC3, BMPR1B, EDNRA, NONO, KIF3A, IL9, LIFR, CSK, TCF7L2, GLI3, LHX2, GPC4, NEFH, IKBKE, ZFP91, TCF7, RYK, TLE5, VHL, ZIC3, CFLAR, KDR, CLTC, FLT3, TIAM1, KSR1, NUMB, TTF2, TNKS, PRDX1, RTN4, MAP3K4, NPPA, EEF2, BMX, CDK1, PPP2R1A, FGF4, TUBB, SMAD9, PTPRS, SIGLEC10, UBTF, RRAGC, DFFA, MAPK9, ALK, CSF2RA, PTPRB, MAPT, FOXA1, UNC5C, RAD51, BUB1, CDC25C, DAPK1, KHSRP, MYLK, PRKDC, MAP9, HK1, SRSF1, TGM2, PDE3B, MDK, FGF17, KNL1, CCND3, MAPK10, CHEK2, FER, NTRK3, TAL1, FGF5, CSNK1G2, GATA3, CTDNEP1, CRMP1, PRKCG, GAS2, THOC5, AP2M1, RET, TRIM28, DAXX, YBX1, EPN1, KRT18, PLAG1, CDKN2C, MAP3K14, CSNK1A1, GAS6, SMARCA4, FUS, LGR5, RPA2, WWOX, NOTCH2, NOS2, CALD1, HOXD10, PTPN11, NCOA4, KCNK9, MAPRE1, BORA, NDE1, MRTFB, BMP7, YAP1, CAT, LRP1, ID1, RARG, MNT, HNRNPD, SF1, ERCC3, GSK3A, PCSK7, PRKAR1A, SOCS3, SERPINA1, HMGB1, MET, RSPO3, NOTCH1, SFPQ, FOXF2, SOS1, MAP3K20, ORC1, RECQL4, HOXB1, DAG1, VRK1, PLAUR, TPT1, FZD10, HDAC1, MPLKIP, PALB2, VDAC1, CCND2, DES, ELF3, SOCS1, CDK8, UCHL5, KHDRBS1, HOXD9, VRK2, SRPK2, KIZ, MAP3K8, MXD1, COPS3, STAT4, NFATC2, SPEN, PRKACA, MYH1, SDHB, DLX5, BARD1, PDCL, DVL3, DVL1, LRRFIP2, ACVR1B, KCNJ1, DOK5, PIK3CA, HRH1, GRB10, MCM2, FRS2, SRSF7, EIF2AK2, MELK, RPS3, NFE2L1, NEB, CCR8, E2F3, PSIP1, CSF3R, LCK, REST, SRSF3, SMAD3, POLR2A, TGFBR2, MECOM, EID2, GJB2, SMAD2, FIZ1, MTOR, IKBKB, MARCO, PTPN6, LIG3, HIF1A, CASP7, MST1R, TFG, SLC12A6, MAP3K2, SUPT5H, SMG1, CTNND1, RCOR1, LATS1, PPP2CB, MRAS, PTPN9, PRKAB1, SIK2, EPHA4, AKT1, WEE1, MAP3K11, FZD1, GYS1, ZBTB16, PTPN12, EDN1, YES1, PDK1, RANGAP1, SNCAIP, CTTN, COPS5, CAV2, APOB, HBEGF, SMARCC1, FANCD2, SHC1, CDKN1B, PAK2, BCAR1, CTNNB1, LDB1, SGK3, EPB41, PTH, MAP2K7, MAP1B, METTL1, NINL, GRK2, NOTCH3, RAC1, THRAP3, EIF2B2, CD33, MAPK7, MAD1L1, MAP2K1, CBX4, LEF1, EPHA2, DBF4, SMO, TEC, WNT1, CRK, MAP2K4, IRS1, EFNB1, NCOA2, EIF4B, CCDC6, GOPC, HDAC9, TCL1B, MDM2, ACVR2A, EIF4EBP2, LIN9, RPL10, EREG, EIF4EBP3, HOXD3, MAP3K10, CDC14A, CUX1, WNK1, COP1, IREB2, KRT8, LIF, MAPK14, CBL, TBC1D4, MUC1, RAD18, SYNCRIP, CKAP2, CDC6, LRP6, NFAT5, MAPKAPK5, H2BC3, FOXM1, GOLGA2, GNA13, HOXB3, NTN1, IL2RB, NSFL1C, CLSPN, PTK6, FRAT1, PPP1R15A, NUP98, DEPTOR, BBC3, UHRF1, RAD50, APPL1, RUNX1, SIRT3, STK4, NCOA1, EPHA6, DYRK2, PIK3CB, HIRA, PFKFB2, WRN, SMURF2, PLD1, VCP, RBL2, H3C12, PPP2R5B, NFKBIB, YY1, CEP55, ERBB2, CCNE1, SOS2, FBXO31, NIN, CREBBP, MDC1, PPP1R2, GSK3B, CDK20, DAB2, GRAP, PPP1CB, CDK12, RSPO2, TAOK3, UNC5A, BLM, PAX9, TICAM1, STRAP, HNRNPU, UBE2I, TCL1A, MAPK11, ITCH, MEF2D, GTF2B, PHLPP2, MCM10, CRTC1, AIRE, CETN3, MAP2K5, IL3, STK17A, KIF5B, SH3RF1, CAMK1, CDC42BPA, SEC16A, ZIC1, PLAGL2, BRAF, SMARCA2, RAP1GAP, STAT5A, XIAP, GLI1, RPS19, ARID4A, NFIX, RNF40, ORC2, ATR, WNT5A, PHF20, HOOK3, NRG4, FOXO6, DBNL, PLD2, TP53RK, CAV1, SMAD7, DVL2, BAK1, ANGPT1, PARN, NCK1, GPSM2, PRKCH, TWIST1, MN1, CNTF, DSN1, PLEKHG6, RASSF6, TGFBR1, LATS2, FLII, ACTR2, MCM3, PLCB1, PRKCE, VEGFA, PPP1CA, TRAF4, NFKB1, PFN1, ANAPC2, CCNC, SH3GLB1, GFAP, DACT1, CDC14B, DUSP1, WNT8B, SLK, BNIP3, RRM2, CNTN6, HTRA2, WNT7B, CIC, ATF1, MTCP1, SP4, EPS15, PITX3, ROR1, BTRC, NCBP1, H3-3B, TUBA1B, FHL2, SMARCAD1, CRTC3, CLOCK, CAMK4, PPM1F, CEP250, WNT16, THRA, TNFAIP3, KTN1, FZD3, TERF1, UIMC1, MARK4, SPI1, TP63, HDAC3, PICALM, POU4F1, GNA12, ULK1, PTN, EDNRB, RBBP8, STAP2, GMPS, ADRB2, IL9R, TRIM33, GSN, HMGA1, FZD2, CETN2, PLK4, ATF6, MEF2C, CDK6, KRAS, FGFR4, GBF1, EFNA3, ABL2, PTPN22, PSTPIP1, MCL1, KDM5B, SMAD5, IRS4, CAMK2A, HRAS, CRIPTO, CBLB, BCL2, ITGA6, RARB, THBS2, LRP5, NOS1, EIF2B4, SPRY1, SLIT2, CSNK1A1L, COPS6, EPHA3, MTA1, EPHB4, PRKG2, ERBB3, HSF1, HNRNPM, AURKA, STK36, CAMKK2, AXIN2, NOS3, EIF4EBP1, MAP4, FEN1, SIVA1, FBXO4, CDK2, KAT2B, SFRP1, HSPG2, NRTN, TBK1, DDX5, BAD, RPS6KA5, MAP4K5, IL3RA, MAPKAPK2, ACTN4, PER2, DAAM1, MAPK3, ATG16L1, STAT5B, MUTYH, LAMB3, AKT1S1, WWC1, AMFR, RBM38, GDNF, CDKN1A, H2AX, BIRC5, WNT3A, PRKAA1, PYCARD, FOXK2, TNF, ERBB4, SLC2A1, BCL3, S1PR1, RPL11, GTF2I, CDCA7, SKIL, PLK2, SPTAN1, PBK, HDAC6, SNAI1, PTPRF, RXRB, MAVS, IFNAR1, PRKCD, PRKG1, ARHGAP5, PIN1, FGFR2, CCNB1, SAMHD1, CCNT1, TRIB3, CSNK2B, CD70, SNCB, WNT4, CDKN2D, NCOA3, RAC2, NFKBIA, SUFU
Column: 41598_2022_5335_MOESM2_ESM.xlsx-Breast_DEF-Node_Details
Caption: We tested the genetic algorithm on **1**  Supplementary Table 1

Paper: PMC8791995 (part 1 of 4)
